Paper: PMC10867189
Gene lists read by software from the paper's tables and supplementary files (Rummagene). Names were converted to human gene symbols, whatever the organism studied; row order is not kept.

Column: Table_1.xlsx-Table_S3-Table_S3_Summary_of_QTL_clusters_detected_in_this_study
Genes (8): C12orf57 C2 C3 C4A C5 C6 C7 C9
